Paper: PMC5896562 (part 40 of 67)
Gene lists read by software from the paper's tables and supplementary files (Rummagene). Names were converted to human gene symbols, whatever the organism studied; row order is not kept.

Column: NIHMS882515-supplement-Supp_Table_4.xlsx-GSEA_Genesets_Analyzed-ATP5O
Caption: to annotate differentially enriched biological pathways (Fig. 2b, c, Extended Data Fig. 4, and **Supplementary Table 4a–f**)
Genes (828): A2M, AASS, ABCA3, ABCC10, ABCD3, ABCD4, ABCE1, ABHD14B, ABHD2, ABHD3, ABHD8, ABI1, ABL1, ABTB2, ACADVL, ACAN, ACO2, ACOX1, ACP2, ACP5, ACSM3, ACTN1, ACTR3, ACTR6, ADA2, ADAMTS9, ADAP1, ADAR, AFDN, AGGF1, AGPAT2, AHCY, AK1, AK2, AKAP13, AKAP9, ALDH3A2, ALDH4A1, AMD1, ANAPC11, ANGPT1, ANP32B, AP1G1, AP3D1, APAF1, APOM, APP, APPL1, ARF5, ARHGAP10, ARHGEF10, ARID1A, ARIH2, ARL2, ARPC2, ARPP19, ARRDC4, ASNS, ASXL1, ASXL2, ATG4B, ATOX1, ATP1B1, ATP2A2, ATP2B4, ATP5F1D, ATP5MC3, ATP6V0A1, ATP9B, ATXN1, AUNIP, B3GNT5, B4GALNT1, BAALC, BABAM2, BAZ1A, BBOX1, BCAP31, BCAT1, BEX1, BID, BIRC3, BMP6, BMP8A, BMP8B, BMPR2, BNIP3L, BRD8, BRK1, BTRC, BUB1, BUB1B, C11orf96, C2CD5, C3orf52, C5, C6orf141, CACNB4, CALU, CAMK2D, CAP2, CAPN3, CASP3, CBL, CBS, CBX5, CCDC25, CCDC85B, CCPG1, CD63, CD72, CD9, CDC123, CDC42, CDC42BPA, CDC42EP2, CDC42EP3, CDC42SE1, CDC6, CDK1, CDK11A, CDK4, CDKN1B, CDKN2B, CDKN2D, CEBPG, CEMIP2, CENPA, CENPF, CENPK, CERK, CFL2, CHCHD2, CHML, CHRNA5, CIAO3, CIB1, CITED2, CLASP2, CLDN12, CLK4, CLMP, CLSTN3, CNOT2, COA6, COA8, COG1, COL12A1, COL16A1, COL3A1, COL4A5, COL6A1, COL9A1, CORO2B, COTL1, COX18, COX5A, CPA2, CPT1C, CREB3, CRIP2, CSRP2, CSTF1, CTDP1, CTH, CTNS, CUL4B, CXCR4, CYB5R1, CYBB, CYTH1, CYTL1, DAGLA, DAZAP1, DCAF6, DDIT3, DEF8, DEGS1, DENND5B, DEPDC1, DFFB, DGKG, DLGAP5, DNA2, DNAH9, DNM1, DOCK8, DOCK9, DPYSL2, DR1, DTX4, DUSP1, DUSP2, DYRK2, E2F5, ECI2, EED, EEF1E1, EFNB2, EFS, EGLN2, EGLN3, EHF, EID2, EIF1AX, EIF2B4, EIF4A1, EIF4A2, EIF5, ELMO1, ELOC, ENO3, EP300, EP400, EPB41L5, EPHA2, EPHX1, EPOR, ERAP2, ERCC1, ESPL1, EVI2A, EVL, EXOSC4, EXPH5, EZR, FADD, FAM171A1, FAM234A, FAR2, FARP1, FBXO25, FBXO38, FDPS, FEM1A, FES, FGF13, FGFR4, FHL2, FHOD3, FKBP5, FLRT3, FMNL2, FNDC3A, FOLH1, FOS, FOSL1, FOXD2, FOXD3, FOXJ3, FOXN3, FRK, FRYL, FTSJ1, FUS, GAB1, GABARAPL1, GADD45G, GALK1, GALNT12, GBP1, GCLM, GEM, GFER, GFPT1, GINS2, GJB1, GJC1, GLB1L2, GLI3, GLRX2, GLUL, GMEB1, GMNN, GMPPA, GNAO1, GNG10, GNG2, GORASP1, GOT1, GPD1L, GPR107, GPR176, GPR180, GPRC5B, GPSM1, GPSM2, GRID2, GSK3B, GSPT1, GSTZ1, GTF2F1, GTF3A, H1-4, H4C13, HADHA, HBQ1, HDAC1, HDAC2, HDAC4, HES6, HIPK2, HMGA1, HMGN5, HMMR, HNRNPA1, HNRNPDL, HOOK3, HOXA10, HPRT1, HR, HSD17B7, HSF2BP, HSPA4, HSPA4L, IARS1, ID3, IDE, IDH3A, IDH3B, IDS, IDUA, IFI16, IFNAR2, IFT81, IGFBP4, IGSF8, IK, IKBKG, IL12A, IL6ST, IL7R, ILF2, IMP4, IRAK1, IRF7, ISG15, ISG20, ITCH, ITGA6, ITGA7, ITGB3, ITIH6, ITPR1, ITPR2, JMY, JUNB, KAT8, KCNA2, KCTD12, KDM1B, KDM6B, KGD4, KIF14, KIF1B, KIF2A, KLC1, KLF12, KLF13, KLHL22, KLHL23, KMT5C, KNTC1, KPNA2, KRAS, LAMA3, LAMA4, LAMB2, LAT, LDHB, LEAP2, LIMK1, LIMS1, LIN37, LMO1, LPCAT1, LPIN1, LRP1, LRP5, LRRC14, LYAR, LYRM7, LYSMD2, M6PR, MAP1B, MAP2K4, MAP3K12, MAP3K13, MAP3K14, MAP3K2, MAP4K4, MAP4K5, MAP6, MAP7D2, MAPK13, MAPKAPK2, MAPKAPK3, MAPT, MARCKS, MARK3, MAT2B, MBLAC2, MBOAT2, MCM4, MCM8, MDK, MED4, MEIS1, MEIS2, METRNL, MFSD1, MID1, MIF4GD, MIPEP, MIS12, MITF, MOBP, MORF4L2, MPDU1, MPZL2, MREG, MRPL35, MRPL48, MRPS2, MRPS27, MSH2, MSH6, MT1E, MTFR2, MTRF1, MYL12B, MYLK, MYO16, MYO6, MYO9A, N4BP1, NAA15, NAA40, NAGLU, NAGPA, NAPRT, NASP, NBAS, NBEAL1, NCAM1, NDUFA5, NDUFAF8, NDUFB2, NDUFV1, NEDD9, NEGR1, NEIL3, NEK2, NFAT5, NFATC4, NFE2L1, NFIA, NFIX, NFKB1, NFKBIA, NFS1, NFYC, NHP2, NHSL3, NID1, NKAIN2, NKTR, NME7, NOL3, NOL6, NOLC1, NOP2, NOSIP, NQO1, NSDHL, NUDT12, NUFIP1, NUP43, NUP88, OCIAD1, OPN3, ORC2, ORC6, ORMDL2, OSBPL2, OXCT1, P3H1, PA2G4, PABIR1, PACC1, PANK1, PANK3, PARP9, PBRM1, PCCA, PCDH7, PCDH9, PCGF3, PCLAF, PCMTD1, PCSK6, PDE3B, PDHX, PDIA5, PDK3, PDPR, PELI2, PER3, PEX14, PEX16, PFDN2, PFN2, PGAM1, PGAP1, PGM2L1, PGM5, PHB2, PHF2, PHF8, PHIP, PI4K2A, PIK3CB, PISD, PITPNA, PKD2, PKIB, PKMYT1, PLA2G4A, PLAUR, PLCB3, PLCB4, PLEKHF1, PLIN2, PLK1, PLOD1, PLP2, PLPP1, PLXNA3, PLXND1, PNKD, PNMA2, POLA1, POLR1C, POLR3E, POLR3K, PPARD, PPM1B, PPP1R14C, PPP1R3D, PPP2R1A, PPP2R5B, PRKACB, PRKCA, PRKCZ, PRKD1, PRKD2, PROM1, PRPF4, PRPSAP2, PSD3, PSMB6, PSMB8, PSMB9, PSMC2, PSMD10, PSMD11, PSMD13, PSMD14, PSMD4, PSMD5, PTBP2, PTP4A3, PTPRE, PTPRM, PTS, PTTG1, PUDP, PUS10, PXDN, PXMP2, PYCR3, QTGAL, RAB22A, RAB38, RAD23B, RAD51AP1, RAD54B, RANBP6, RARRES2, RASA1, RASAL1, RBBP4, RBM14, RBM38, RBM5, RBM8A, RBMS2, REEP1, REXO2, RFC4, RGS3, RGS5, RHOF, RHOU, RIC8B, RNASE1, RNASEH2A, RNF144A, RNF19B, RNFT2, RNH1, RPAIN, RPIA, RPL36, RPL38, RPL5, RPN1, RPP14, RPS24, RPS27A, RPS28, RPS5, RPS6KA5, RREB1, RRM1, RRM2, RRP7A, RRS1, RTP4, RXYLT1, S100A11, SAR1A, SCAND1, SCIN, SEC23IP, SEC24C, SERINC1, SET, SF3A1, SFRP1, SH3BGRL, SH3BP4, SH3BP5L, SH3GLB1, SHQ1, SHROOM2, SIAH2, SIK1, SIM2, SKA2, SKP1, SLC16A1, SLC16A6, SLC20A1, SLC25A1, SLC25A19, SLC25A20, SLC26A2, SLC29A1, SLC2A1, SLC35A3, SLC35D2, SLC37A4, SLC38A1, SLC38A10, SLC41A2, SLC43A1, SLC43A3, SLC49A4, SLC52A2, SLC67A1, SLC7A1, SLC7A6, SLF1, SLK, SMAD1, SMAD7, SMARCC1, SMARCD3, SMC3, SMG6, SMIM15, SMOC1, SMPD2, SMPDL3B, SNRPB, SNRPF, SNX3, SNX6, SOAT1, SOS2, SOX13, SOX2, SPAG4, SPARC, SPATA24, SPC25, SPIDR, SPTAN1, SRSF6, SRSF7, SSRP1, ST6GAL1, STARD13, STAT2, STK16, STK17B, STK39, STK4, STMN1, STOML1, STRN4, STX5, SULT1A1, SYNCRIP, SYNM, TAF2, TANGO6, TANK, TAOK1, TAPBP, TCP11L1, TDRD7, TEP1, TGFA, TGFBR1, TGIF1, THAP11, THAP2, THBS4, THEMIS2, THRAP3, TIAM1, TIMM17B, TIMP1, TK2, TLE1, TM4SF1, TMED1, TMED8, TMEM192, TMEM245, TMEM47, TMOD1, TMSB4X, TNC, TNFAIP6, TNFRSF12A, TNFRSF19, TNPO1, TOE1, TOP2A, TOP3A, TOP3B, TP53, TP53INP2, TP73, TPI1, TPM2, TRAM1, TREX1, TRIB1, TRIB2, TRIM13, TRIM22, TRIM28, TRIM8, TRIP12, TRPC1, TSPAN8, TSPYL2, TTBK2, TTC7A, TTLL3, TTLL7, TTYH1, TUBGCP5, TWF2, TXNIP, TYMP, UAP1L1, UBB, UBE2C, UBE2T, UBL3, UBQLN2, UCN, UHRF1, ULK1, UPF1, UPF2, UQCRH, USP12, USP14, USP33, USP46, VAT1, VDAC1, VRK1, VTI1B, WASF1, WASHC2C, WASHC5, WDR1, WDR7, WSB1, WWP1, XBP1, YJU2, YPEL5, ZBTB18, ZFP36L1, ZFTA, ZHX2, ZMYND11, ZNF136, ZNF157, ZNF227, ZNF263, ZNF266, ZNF286A, ZNF302, ZNF395, ZNF432, ZNF451, ZNF804A, ZSCAN12, ZWINT

Column: NIHMS882515-supplement-Supp_Table_4.xlsx-GSEA_Genesets_Analyzed-NDUFV1
Caption: to annotate differentially enriched biological pathways (Fig. 2b, c, Extended Data Fig. 4, and **Supplementary Table 4a–f**)
Genes (818): A2M, AATF, ABAT, ABCA7, ABCC5, ABHD6, ACAD9, ACYP2, ADAM22, ADCK5, ADGRB2, ADGRL1, ADORA2A, AKAP10, AKAP12, AKAP8, AKR1A1, ALDH1B1, ALDH5A1, ALDOA, ALG3, ALG9, AMOT, AMOTL2, ANAPC2, ANGPT1, ANGPTL2, ANLN, AP1S2, AP3D1, APBA1, APLP1, APOBEC3G, APOD, APPL2, ARFGEF3, ARFRP1, ARGLU1, ARHGEF6, ARMC7, ARPC1A, ASNS, ATG2B, ATG4A, ATG9B, ATIC, ATL3, ATN1, ATP5F1A, ATP5PF, ATP5PO, ATP7A, BABAM2, BARD1, BBC3, BCAR1, BCL11A, BCL2, BCL2L11, BCL6, BCL9, BCR, BDP1, BLVRA, BMAL2, BNIP2, BNIP3, BOP1, BRAF, BRCA2, BTBD9, BTG1, BTG2, BTG3, C3orf70, CA9, CALD1, CAPG, CAPN1, CASP3, CAV2, CAVIN1, CBLB, CCDC15, CCDC6, CCDC93, CCNE2, CCNF, CCSAP, CCT6B, CD302, CD83, CDC20, CDC42EP1, CDC7, CDCA7L, CDH1, CDK1, CDK11B, CDK6, CDKN1A, CDKN1C, CDKN2AIP, CDYL, CEBPD, CELF2, CENPF, CEP170B, CEP55, CEP70, CERK, CERS2, CHD8, CHST11, CLASRP, CLDN14, CLEC2D, CLIP1, CNOT6, CNTLN, COBL, COG5, COL16A1, COL9A2, COMT, COPS8, COX7A2, COX7B, CPNE3, CPSF2, CRABP2, CRCP, CREB3L2, CRELD2, CRIM1, CRNKL1, CSPG5, CTDSPL2, CTNNBIP1, CTPS1, CTPS2, CTSB, CX3CL1, CXCR4, CYB561, CYB5R4, CYBRD1, D2HGDH, DAAM1, DCTD, DCTN1, DCTN3, DDAH1, DDB1, DDB2, DDIAS, DDT, DDX23, DDX39B, DECR1, DELE1, DENND3, DGKZ, DGUOK, DHFR, DHX8, DLGAP5, DMXL2, DNAJA4, DNAJC1, DNM1L, DRG1, DSCC1, DSTN, DUSP6, DYNC2H1, ECHS1, EDNRB, EFNA3, EGLN1, EIF1, EIF1AX, EIF2AK3, EIF2B5, EIF3B, EIF4A2, ELOVL6, ENAH, ENO1, ENTREP1, EP300, EPC1, EPC2, ERBB2, ERCC6, ERI1, ERP29, ESF1, ETF1, ETFB, ETNK2, ETV1, ETV6, EVI5, EXOSC10, EXOSC3, EXT1, EZH2, F5, FADS1, FAM13A, FAM13B, FAM32A, FANCI, FBLN1, FBLN7, FBXO22, FBXO32, FBXO44, FBXW8, FDPS, FDX1, FEZ2, FGD6, FGL2, FHL1, FIBP, FJX1, FKBP5, FKBP9, FN1, FOSL1, FOXC1, FOXD1, FOXO1, FPGT, FTL, FUT8, FXYD6, FYN, FZD8, G3BP1, G3BP2, G6PD, GABRA2, GADD45B, GALK2, GATAD1, GATAD2A, GCA, GCHFR, GCLM, GDF11, GEM, GET1, GFPT1, GFUS, GGCX, GGH, GINS1, GJA1, GLDC, GLMP, GLRA3, GLRB, GMFG, GNA13, GNAI3, GNB4, GNG2, GOLGA4, GOLGB1, GOSR2, GPATCH1, GPD1, GPI, GPR37, GPRASP3, GRK5, GRK6, GSK3B, GSTO1, GSTZ1, GTF2H1, GTF3C1, GTSE1, H2AC17, H2AC20, HADH, HADHA, HADHB, HAS3, HAT1, HCLS1, HDAC4, HDAC9, HERPUD1, HES1, HEY1, HIF1A, HIRA, HLA-B, HLA-DMA, HLA-E, HMGA1, HMGB3, HMGN4, HNRNPA2B1, HNRNPL, HOMER3, HPRT1, HPS5, HRAS, HSD17B8, HSPA14, HSPA9, ID2, ID3, IFFO1, IFIT3, IFITM1, IFRD1, IFT57, IFT74, IFTAP, IL17RB, IL18BP, IL1RAP, ILF3, ILRUN, IMPACT, INPP4A, INPP5E, INPPL1, INSR, IPO7, IPO9, IRAK2, IRF1, IRF2, IRF3, IRF7, IRS1, IRX3, ITGA1, ITGA2, ITGB6, ITGBL1, ITPR3, JMJD4, KALRN, KAT6B, KAZALD1, KBTBD2, KCNJ14, KDELR1, KDELR2, KDM1A, KLC2, KLHL17, KLHL2, KLK6, KNTC1, KRCC1, KTI12, LAMA2, LAMA3, LAMA4, LAMP1, LARGE1, LARP1, LCP1, LETM1, LGALS8, LGMN, LIFR, LITAF, LMAN1, LMO1, LPAR2, LPXN, LRP10, LRRC59, LTBP4, LYPD3, LYSMD1, LZTR1, MADD, MAMLD1, MAP1LC3A, MAP3K12, MAP3K7, MAP4K1, MAP4K5, MAPKAP1, MAPRE2, MARCKS, MAST3, MATN2, MCL1, MCM6, MDFIC, MDM2, MDN1, MEA1, MEIS1, METTL13, MGLL, MID1IP1, MIF, MLH1, MLLT3, MMP2, MNAT1, MPDZ, MRPL10, MRPL19, MRPL57, MSH6, MSL3, MSN, MSRA, MT1X, MTFR2, MTHFD1, MTRF1L, MTX2, MVD, MXD1, MXI1, MYBL2, MYCL, MYL12A, MYO18A, MYO5B, NAB2, NAE1, NAP1L1, NARF, NAT1, NDC80, NDRG2, NDUFAF1, NDUFB10, NDUFB7, NECAB3, NEDD4L, NEDD9, NES, NEU1, NF1, NFATC3, NFIL3, NFS1, NIPBL, NKX6-1, NLK, NMT2, NOL11, NOL3, NPEPPS, NPHP3, NPM1, NR4A3, NRP1, NSDHL, NT5C3A, NT5DC3, NTS, NUCLEOLIN, NUDT13, NUDT5, NUDT7, NUF2, NUFIP1, NUP107, NUP205, NUP214, NUP43, NUP93, NUPR1, NUSAP1, NVL, OGFRL1, OIP5, ORC4, ORC6, ORMDL2, OXLD1, PAICS, PAK3, PAQR8, PCGF5, PCM1, PDCD1LG2, PDCD5, PDCD6, PDE4B, PDK1, PDLIM2, PDLIM5, PECR, PEMT, PEX12, PEX14, PFKFB3, PFKP, PHF2, PHLDA1, PHTF2, PIK3C2A, PIK3CD, PITPNA, PKD1, PLEKHM1, PLIN2, PLPBP, PLPP1, PML, PMVK, PNPO, PODXL, POFUT1, POLQ, POLR2J, POLR2K, PPM1B, PPP1R2, PPP2R1B, PPP2R2C, PPRC1, PRADC1, PRDX5, PREP, PRKACB, PRKCD, PRKD2, PRNP, PRP4K, PRPF31, PRR16, PRRC2A, PRUNE2, PSD3, PSENEN, PSMB10, PSMB9, PSMC1, PSMC3, PSMC4, PSMD12, PSMD5, PSMD6, PSME1, PSME2, PSMF1, PTGDS, PTP4A3, PTPA, PTPRS, PTRH2, PUF60, PUM1, PYCR3, PYGL, QRICH2, QSOX1, RAB26, RAB3D, RAB4A, RAB7A, RAC1, RAD52, RARS1, RASA3, RASAL2, RASGEF1C, RASSF1, RBPJ, RCN1, REEP1, REEP5, REPS2, RFNG, RGS19, RHOA, RHOB, RIBC1, RIDA, RMND5B, RNASEH2C, RNF111, RNF19B, RNF7, RNH1, ROPN1B, RP2, RPA3, RPAIN, RPE, RPL13A, RPL30, RPL6, RPS21, RPS25, RPS28, RRM1, RRM2, RUBCN, RUNX1, RYK, S100A4, S100PBP, S1PR2, S1PR5, SAE1, SAMD4A, SAMHD1, SAT1, SBNO1, SC5D, SCARB1, SCRG1, SDC1, SEC14L1, SEC16A, SEC23A, SEC63, SEMA5A, SEPSECS, SERPINF1, SERPINH1, SF3A3, SFT2D1, SGMS1, SH3BGR, SH3GL3, SH3GLB1, SHC1, SIKE1, SIRT2, SLC10A3, SLC16A6, SLC1A1, SLC24A1, SLC25A27, SLC25A36, SLC25A4, SLC25A5, SLC2A4, SLC30A4, SLC31A2, SLC35F5, SLC37A4, SLC38A2, SLC67A1, SLC7A5, SLC9A7, SMARCA5, SMARCC1, SMC2, SMIM12, SMPD1, SNAP25, SNRK, SNRNP70, SNRPA1, SNRPB, SNRPB2, SNRPD3, SNRPF, SNRPG, SOD1, SOD2, SOD3, SORBS1, SP1, SP140L, SPG21, SPHK1, SPOCK1, SPRED2, SPRY2, SPTBN1, SQOR, SQSTM1, SRC, SRSF3, SRSF5, SRSF7, ST6GALNAC6, STAT1, STAT5B, STK11, STK35, STK4, STS, STX1A, SUCLG2, SUN2, SUPT4H1, SYT11, TACC3, TAF13, TAGLN2, TAPT1, TATDN1, TBCB, TBL1X, TCAF1, TCF3, TCF7L1, TCN2, TFPT, TGFB1I1, TGFB2, TGFB3, TGFBR2, TGFBR3, THY1, TIA1, TIMELESS, TIMM17A, TIMP2, TIMP3, TIPIN, TJP1, TK1, TLE4, TLR3, TM4SF1, TMEM170B, TMEM214, TMEM64, TMEM65, TMSB10, TMSB15A, TMSB4X, TMUB2, TMX4, TNFAIP8, TNFRSF10B, TNFSF10, TNFSF13B, TNIP2, TNS3, TOB1, TOLLIP, TOPBP1, TP53I3, TP73, TRA2B, TRAF4, TRIB2, TRIB3, TRIM28, TRIP13, TRMT2B, TRMT6, TSC22D1, TSPAN5, TSPO, TSPYL2, TST, TTK, TUBA4A, TUBB2B, TUBB3, TUBD1, TXNRD2, TYMS, UBAP2L, UBE2D1, UBE2K, UBE2V2, UBE4A, UBL4A, UBXN8, UGDH, UNC13B, UPF1, USP25, USP4, VAMP2, VASP, VAT1, VCL, VCP, WARS1, WDR33, WDR43, WDR7, WDR74, XPO1, YARS1, YOD1, YPEL2, YWHAB, YWHAZ, ZBTB38, ZIC1, ZMYM3, ZMYM5, ZNF177, ZNF181, ZNF263, ZNF354C, ZNF367, ZNF384, ZNF428, ZNF443, ZNF616, ZNF639, ZNF710, ZNF821, ZNF91, ZWINT, ZXDC

Column: NIHMS882515-supplement-Supp_Table_4.xlsx-GSEA_Genesets_Analyzed-SEC61G
Caption: to annotate differentially enriched biological pathways (Fig. 2b, c, Extended Data Fig. 4, and **Supplementary Table 4a–f**)
Genes (806): AATF, ABCA3, ABCA7, ABHD5, ABL2, ACADM, ACADS, ACAT2, ACBD3, ACSS2, ACTG1, ACYP2, ADAM11, ADAM23, ADAMTS18, ADARB2, ADSL, AGAP1, AGO2, AHNAK2, AIFM1, AIP, AK1, AK4, AKIRIN2, AKNA, AKR7A2, AKT2, AKTIP, ALCAM, ALDH3A2, AMIGO2, AMOT, ANAPC5, ANGPTL4, ANGPTL7, ANK3, ANXA11, AOPEP, APC, APEX1, APLP2, AREL1, ARHGAP18, ARHGAP31, ARHGEF25, ARID1B, ARID3A, ARL6IP5, ARPC3, ARPC4, ARPP19, ARRB1, ARRDC3, ARSJ, ASAP3, ASF1B, ASNS, ATF2, ATP2B4, ATP5IF1, ATP6V0A1, ATP6V0A4, ATP6V0D1, ATP6V1B2, ATP9A, ATRX, AURKA, AURKB, AUTS2, B4GALT1, BACH1, BAIAP2, BARD1, BBS7, BCCIP, BCKDHA, BCL11A, BCL6, BIRC2, BIRC3, BIRC5, BMP1, BNIP2, BNIP3L, BPNT1, BSG, BST2, BTG2, BTG3, C3orf38, C3orf52, CALM1, CALU, CAMSAP2, CANT1, CAPG, CAPN3, CAPZA1, CASP6, CBFB, CBLB, CBS, CBX8, CCDC6, CCDC85B, CCDC88C, CCDC90B, CCDC93, CCN1, CCNE1, CCNG1, CCNG2, CCNL1, CCZ1, CD36, CD55, CD58, CD59, CD9, CDC14A, CDC20, CDC25A, CDC45, CDC6, CDC7, CDCA3, CDH2, CDK2, CDK2AP1, CDK6, CDK9, CDKL1, CDKL5, CDKN1A, CDKN2A, CDKN2B, CDKN2C, CENATAC, CENPF, CENPQ, CENPU, CEP170, CEP170B, CEP57, CERS5, CHFR, CHM, CIRBP, CISD1, CIT, CKAP2, CKLF, CLNS1A, CMC1, CNTN1, COL12A1, COL18A1, COL9A1, COL9A3, COPRS, CPD, CPS1, CPT1A, CREB5, CRTC2, CRYAB, CSE1L, CSNK1D, CSTF2T, CTBP2, CTPS1, CWC15, CX3CL1, CYB5R2, CYC1, CYP1B1, DAXX, DBF4, DCT, DCTPP1, DCXR, DDIT3, DDX25, DENND1A, DGKD, DGKE, DHCR7, DHX8, DIPK1A, DLG5, DLGAP5, DNA2, DNAAF2, DNAJC1, DNAJC6, DOCK1, DOCK10, DR1, DRAM1, DST, DTNA, DUSP11, DUSP5, DUSP9, DYNC2I2, DZIP3, EBAG9, EBP, ECE1, ECI1, EDC4, EDEM1, EEF1E1, EEF2, EFHD1, EHF, EIF2S3, EIF4A3, EIF4B, EIF4G1, EIF5A, ELK3, ELOVL1, ELOVL2, EML2, ENAH, ENO2, EPHX2, EPOR, EPS15, ERG28, ERI2, ESPL1, ETF1, ETS1, EXOC7, EXOG, EXOSC1, EXOSC8, F8A1, FABP5, FADS1, FAM20B, FAM3C, FANCL, FARSB, FBN1, FBXO6, FCGR2A, FERMT2, FES, FEZ1, FGD4, FGF13, FGFR2, FKBP5, FLNA, FLNB, FMR1, FNBP4, FNTB, FOLH1, FOSL1, FOXC1, FOXD1, FOXO3, FOXO4, FPGS, FRZB, FSCN1, FST, FTO, FXYD3, FXYD5, FZD2, FZD4, GABPB2, GADD45A, GADD45G, GAL3ST1, GALE, GAPVD1, GAS1, GATD3, GBP2, GCLC, GET4, GFPT2, GID4, GINS1, GK5, GLCE, GLRB, GMFB, GNAI1, GNL3, GOSR1, GRB2, GRK3, GSK3B, GTPBP2, GTSE1, H2AX, H2BC13, H2BC5, HADH, HBS1L, HDAC1, HDAC6, HEATR3, HEBP2, HELLS, HIF1A, HINT3, HJURP, HK1, HLTF, HNRNPDL, HNRNPM, HOMER2, HSPA2, HSPB1, HSPE1, HSPH1, HTRA1, IFI16, IFI35, IGFBP2, IKBKB, IKBKG, IL17D, IL17RB, IL27RA, IL4R, IL6R, ILRUN, INCENP, ING1, INSIG2, IPO7, ITGAV, ITGB5, ITM2B, ITPKA, ITPR1, JAK2, JRK, JUND, KAT5, KAT6B, KCNJ13, KCNJ3, KEAP1, KHK, KIF13B, KIF18B, KIF1C, KIF20A, KIF3C, KIF5B, KIFC1, KLC1, KLF6, KLHDC10, KLHL20, KMO, KNTC1, KPNA2, KPNA4, KSR1, KY, LAPTM4A, LARGE1, LATS2, LDAH, LDB1, LEPROTL1, LMO4, LPCAT1, LPXN, LRIG1, MACIR, MAN2A2, MAP3K11, MAP3K2, MAP3K20, MAPK1, MAPK13, MAPK14, MARCKSL1, MAT1A, MDC1, MDM4, MED10, MFGE8, MGLL, MGP, MICALL1, MID1IP1, MINDY2, MITF, MMD, MMP14, MMP2, MNAT1, MPDU1, MPRIP, MRPL12, MRPL13, MRPL15, MRPL19, MRPL35, MRPS2, MSH3, MT1F, MT2A, MTA1, MTERF3, MTMR7, MTOR, MTUS1, MYBL2, MYO18A, MZT1, N4BP2L2, NAA15, NAP1L1, NAP1L2, NBEA, NCAPG2, NCAPH, NCOR2, NCS1, NDFIP2, NDRG1, NDUFS2, NDUFS8, NDUFV3, NEDD9, NETO2, NFAT5, NFX1, NIN, NIPSNAP3A, NME6, NMI, NOC2L, NPC2, NPHP1, NQO2, NR1H3, NR2F1, NR4A1, NSUN2, NUCB1, NUCB2, NUFIP1, NUP107, NUP133, NUP155, NUP205, NUP42, NUP98, NUPR1, NXF1, OCLN, OGFOD3, OR1E2, ORC1, ORC5, P3H4, PAGE1, PAK1, PANK3, PAQR3, PARP12, PARP3, PAX6, PAXBP1, PBX2, PC, PCCA, PCF11, PCK2, PCM1, PCNA, PCSK6, PCYT1B, PDCL, PDE4C, PDE4DIP, PDK2, PDK4, PDLIM5, PDS5B, PDXK, PES1, PEX11A, PEX13, PEX14, PFKP, PFN1, PGAP4, PGAP6, PGF, PGM1, PGM2, PGM2L1, PGRMC1, PHF13, PHF21A, PHKG2, PIF1, PIGA, PIGT, PIK3R3, PITPNA, PITRM1, PLA2G15, PLEC, PLEKHG1, PLEKHH1, PLK2, PLTP, PLXNB1, PLXND1, PMPCA, PNP, PNPLA2, PNRC1, POLB, POLR2D, POLR3GL, POM121, PPFIBP1, PPIF, PPP2R1A, PPP2R2C, PPP2R5B, PPP2R5C, PPP4R2, PRDX6, PREB, PRKCE, PRMT1, PRMT3, PRMT6, PRPF6, PRSS12, PSD3, PSMA5, PSMA6, PSMB10, PSMB4, PSMC1, PSMC4, PSMD13, PSMD6, PSMD7, PSME2, PSPH, PSRC1, PTPN21, PTPRM, PTRH2, PXN, QKI, QPRT, RAB26, RAB3A, RAB5IF, RAB8B, RAB9A, RAD17, RAD51B, RAE1, RAF1, RARA, RASA2, RASSF1, RASSF4, RB1, RBBP6, RBBP8, RBKS, RBX1, RFC5, RFLNB, RHBDD3, RHOB, RHPN2, RIF1, RIPK1, RND1, RNF139, RNF19A, RNFT1, RNH1, ROGDI, RPGR, RPIA, RPL37, RPL39, RPL9, RPN1, RPS20, RPS26, RPS29, RPS6KA5, RRAGD, RREB1, RRN3, RRP1, RTKN, RTTN, RUNX1, RUVBL2, S100A11, SAR1A, SAT1, SCAPER, SCARA3, SCARB1, SCCPDH, SCG5, SCML1, SCUBE2, SDC3, SEC24A, SEC63, SELENOP, SENP1, SERBP1, SERPINA5, SERPINB8, SERPINH1, SESN1, SET, SETD5, SF1, SF3B3, SFRP1, SGK1, SH3BGRL, SHC1, SHC2, SHCBP1, SHLD2, SHMT2, SIDT2, SIK1, SIRPA, SKAP2, SLAMF9, SLC12A2, SLC16A3, SLC19A2, SLC20A1, SLC25A12, SLC25A5, SLC26A11, SLC2A3, SLC31A1, SLC33A2, SLK, SLPI, SMARCD1, SMARCE1, SMC3, SMC5, SMPD1, SMPD2, SMS, SNRNP70, SNX10, SNX16, SNX3, SNX6, SOD2, SORBS2, SOX5, SPG21, SRCAP, SRRT, SRSF5, SSR3, SSRP1, SSX2IP, ST3GAL5, ST6GAL1, STAT6, STAU1, STIP1, STK10, STOM, STRA6, STX12, STX1A, STX3, STXBP5, SUCLA2, SUCLG1, SUPT5H, TACC2, TADA3, TAF12, TANK, TARBP1, TBC1D2B, TBC1D8, TBL1XR1, TBX2, TCAF1, TCF19, TCIRG1, TCN2, TEX15, TFDP1, TGFBR2, THOC1, TIGD2, TIMM22, TJP1, TK1, TLK1, TLR2, TMED2, TMEFF1, TMSB10, TMSB4X, TMX1, TNFAIP3, TOM1L1, TOMM34, TOR1A, TOX, TP53I3, TP73, TPD52, TPM1, TPM2, TPR, TRIB1, TRIM27, TRIM28, TSC22D3, TSEN2, TSHZ1, TSPAN5, TSPAN8, TSPAN9, TTC3, TUBA1B, TUBB3, TUSC3, TWF1, TXLNG, TYR, U2AF2, UBA52, UBA6, UBE2D1, UBE2L6, UBE3B, UBE4B, UBXN2A, UCHL5, UPF3B, USP1, USP15, USP25, USP6NL, UST, UTP18, VAMP4, VAMP8, VANGL2, VAX2, VDAC1, VDAC3, VEGFA, VPS4B, VWA8, WAC, WDR81, WIPI1, WSCD1, YIF1A, YIPF2, YKT6, ZFP36L2, ZMAT3, ZMYND8, ZNF14, ZNF157, ZNF165, ZNF174, ZNF185, ZNF189, ZNF277, ZNF30, ZNF35, ZNF589, ZYX, ZZZ3

Column: NIHMS882515-supplement-Supp_Table_4.xlsx-GSEA_Genesets_Analyzed-NDUFA12
Caption: to annotate differentially enriched biological pathways (Fig. 2b, c, Extended Data Fig. 4, and **Supplementary Table 4a–f**)
Genes (795): ABCD3, ABCD4, ABHD11, ABHD15, ABI1, ABL2, ABLIM3, ACADM, ACAN, ACD, ACTL6A, ADAP1, ADCY8, ADGRL1, ADH5, AGFG1, AGPAT1, AIMP2, AK1, AK2, AKAP8, ALDH3B1, ALDH6A1, ALS2, ALX3, AMD1, ANAPC4, ANG, ANKRA2, ANKRD27, ANKRD50, ANXA1, AP3B1, AP3M1, APOBEC3F, APOM, ARC, ARCN1, ARHGDIB, ARHGEF2, ARL16, ARMC8, ARMCX3, ARPC4, ARPC5, ARPP19, ARRDC3, ASF1B, ASPM, ASPRV1, ATF5, ATL3, ATN1, ATP2C1, ATP5IF1, ATP5MC1, ATP6V1B2, ATP6V1D, ATP7B, ATRX, AURKA, B3GAT3, B4GALT1, B4GALT4, BARD1, BCAP31, BCKDHA, BCKDHB, BCL2, BCL6, BCL7C, BIK, BLM, BLZF1, BMPR1B, BNIP3L, BOD1, BRD8, BTG3, C14orf119, CA11, CAB39, CACFD1, CALM2, CAMK1, CAMKMT, CAPN1, CASP2, CASP7, CBL, CCND1, CCNE2, CCNG1, CCNG2, CCNL2, CCT6B, CD33, CD47, CD74, CDC25C, CDC42EP3, CDC45, CDC5L, CDC7, CDCA7, CDH13, CDIP1, CDK2AP2, CDK6, CDKN1C, CDKN2AIP, CDKN2D, CDR2L, CEBPB, CEBPD, CECR2, CELF2, CENPA, CENPE, CENPF, CENPH, CEP57, CERS5, CFAP161, CGGBP1, CGN, CHCHD5, CHCHD6, CHCHD7, CHEK2, CHRM1, CIRSR, CKS1B, CKS2, CLCN3, CLCN6, CLDN14, CNOT1, CNOT9, CNP, CNTN1, COG2, COL4A5, CORO1C, COX10, COX15, CPT2, CREBBP, CRK, CSNK1E, CSNK1G2, CSNK2A2, CSNK2B, CTDP1, CTSC, CTSH, CUX1, CXCR4, CYB5R3, CYBB, DDIT4, DDX21, DDX24, DDX25, DENND11, DEPDC1, DHPS, DKC1, DLG1, DLG4, DNAJA1, DNAJC5, DOK1, DOP1B, DPM1, DRC8, DSEL, DUSP19, DUSP5, DUSP6, DUSP9, DVL1, E2F6, EBNA1BP2, EBP, EDC4, EEA1, EED, EEF1AKMT3, EFHD2, EFS, EGR1, EGR2, EHD4, EIF2S1, ELF1, ELOVL6, EMG1, ENAH, EPHX1, EPRS1, EPS8, ESPL1, ETFB, ETV5, EXOC2, FAM120AOS, FAM181B, FAM50A, FAM91A1, FBL, FBLN1, FBXL3, FBXO17, FBXO4, FDFT1, FERMT2, FGF13, FGFR3, FGFR4, FHL1, FHOD3, FJX1, FNTA, FOS, FOSB, FOSL2, FRMD5, FTH1, FTSJ1, FUBP1, FUCA1, FXYD3, FYN, FZD5, GABRA2, GAS6, GBA1, GBP1, GEMIN4, GIGYF2, GJC1, GLMN, GLRX, GMDS, GNA11, GNAI1, GNG11, GNG2, GOSR1, GOT2, GPC3, GPD1L, GPHN, GPR37, GPS1, GPX3, GRHL1, GRN, GSAP, GSDME, GSPT1, GSTZ1, GTF2F1, GTF2I, GTF3A, H2AZ2, H4C13, H4C2, HACD2, HAND2, HCFC1R1, HDAC11, HDAC3, HDAC4, HDHD5, HDIP1, HEXA, HIPK2, HLA-A, HLA-B, HMGA1, HMGB1, HMGB2, HMGB3, HNRNPAB, HSPA6, HSPB1, HSPE1, HTRA1, HTT, ID1, IDH1, IFI30, IFI35, IFI6, IFTAP, IGF2R, IKBKG, IL12RB2, IL6ST, IL7R, ILF2, INPP5F, IQCK, IRF2, IRF4, IRF9, ISOC1, ITGA6, ITPR3, JADE3, JAG1, JAK1, JMY, KALRN, KAT6A, KAT6B, KATNB1, KBTBD8, KCNC4, KCNN4, KCNS3, KDM4A, KIF14, KIF2A, KIF2C, KITLG, KIZ, KLF11, KLF6, KPNA2, KRT10, LAMB1, LAPTM4B, LARP6, LBH, LCORL, LENG8, LGALS3BP, LITAF, LMNB1, LOX, LPAR1, LPCAT1, LPCAT2, LPCAT4, LPIN1, LRP11, LRP5, LRPAP1, LRRC1, LRRC14, LRRFIP2, LSM14A, LSM5, LUM, LZTR1, MAD2L1, MAGOH, MAN2C1, MAP3K11, MAP3K20, MAPK14, MAPK3, MAPKAPK2, MARS2, MATN2, MATR3, MAZ, MBNL2, MBP, MCFD2, MCM10, MCM3, MCM7, MCM8, MDFI, MDFIC, MERTK, MFN2, MIF, MIS18A, MKI67, MKNK2, MLLT10, MLLT3, MNAT1, MORF4L1, MRPL28, MRPS33, MSH2, MT1G, MTCL1, MTERF2, MTSS1, MUTYH, MXD4, MYBL2, MYLK, MYO10, MYO1E, N4BP2L1, NABP1, NADSYN1, NANP, NAP1L1, NAV3, NBEAL2, NCAPD2, NCOA1, NDUFA10, NDUFC1, NDUFS1, NDUFS6, NDUFV1, NECAB3, NECAP1, NEDD4L, NEK1, NELL2, NF1, NFAT5, NFIA, NHEJ1, NKX3-1, NLGN1, NLGN4X, NOG, NOMO2, NOTCH2, NPM2, NPR3, NR4A3, NRIP1, NRXN1, NSD1, NT5E, NUCB2, NUCKS1, NUDT3, NUF2, NUP153, NUP42, NUP58, NUP85, NUP93, NUP98, NUTF2, NVL, NXN, ODC1, OGA, OLA1, OPCML, OR1E1, ORC4, OSBP2, OTUD3, PAFAH1B1, PAGE1, PALLD, PAM, PBX3, PCDHB5, PCNA, PCOLCE, PDCD2, PDCD5, PDE7A, PDE9A, PDGFRA, PDIA4, PDIA5, PDLIM5, PDXK, PEA15, PELO, PEX13, PEX19, PGD, PGF, PHF21A, PI4KA, PIF1, PIK3R1, PIKFYVE, PISD, PITPNA, PKD2, PKIB, PKNOX2, PLA2G4B, PLAGL2, PLCG1, PLD1, PLEC, PLIN3, PLPP1, PMEL, PMP22, PNMA3, PNN, POLD4, POLE2, POLR2B, POLR3K, PON2, PPOX, PPP1R3C, PPP1R3D, PPP2CA, PPP2R5D, PPP4C, PRC1, PRDX1, PRKACB, PRKCA, PRKCD, PRKCI, PROS1, PRRX1, PSEN1, PSEN2, PSMB10, PSMC1, PSMC2, PSMC5, PSMD1, PSMD7, PSMD8, PSME1, PSME3, PSPH, PTGFRN, PTGR1, PTK2B, PTK7, PTPA, PTPN11, PTPRE, PTTG1, PUM3, PYGO1, R3HDM1, RAB11FIP2, RAB6A, RABGAP1, RAC3, RACGAP1, RAD18, RAD50, RAD52, RADX, RAP1GAP2, RAP2B, RARRES1, RASL11B, RBFOX1, RBM12, RBM14, RBM5, RBMX2, RCAN1, RECQL, RESF1, RETSAT, RGS14, RGS2, RHOBTB1, RHOC, RIOK3, RNASET2, RNF38, RNF4, RPA1, RPAIN, RPF2, RPL18A, RPL31, RPL36A, RPL6, RPL8, RPN2, RPS26, RPS27, RPS4X, RPS6KA4, RPS9, RRAS, RRM2B, RRP15, RTP4, RXRA, RXRB, S100A13, S100A16, S100A4, SAMHD1, SCARB1, SCIN, SCML2, SCYL3, SDC3, SDCBP, SDHB, SDR39U1, SEC13, SEC22B, SEC23B, SEC24D, SEH1L, SEL1L, SELL, SEMA6D, SFR1, SH3BGR, SH3RF1, SH3TC2, SIK1, SLC12A4, SLC16A10, SLC1A4, SLC22A4, SLC25A22, SLC25A24, SLC25A36, SLC29A1, SLC2A1, SLC2A8, SLC35H1, SLC39A14, SLC4A7, SLC7A3, SLPI, SMARCA1, SMC3, SMC4, SMPD1, SMTN, SMURF1, SMYD2, SNAPC1, SNRK, SNRNP48, SNRPB, SNX17, SNX2, SOD1, SOD2, SORBS2, SPAG4, SPATA20, SPDL1, SPG7, SPOCK1, SPP1, SPRED2, SREBF1, SRRM2, SRSF3, SRSF9, ST18, ST7, STARD3, STEAP3, STK11, STK17B, STK3, STK38, STOM, STRN4, STX3, STX7, STXBP3, SUCLA2, SURF1, TAB1, TACC3, TAF1, TAF8, TAF9, TAP1, TAP2, TAPBP, TARBP2, TBL1X, TCFL5, TCOF1, TCP11L1, TDRD3, TECR, TESK1, TEX261, TGFB2, TGFBR3, THOP1, THRAP3, TIMELESS, TIMM23, TIMP1, TLCD3A, TLR3, TM4SF1, TM7SF2, TM9SF1, TMC6, TMCO6, TMEM11, TMEM41A, TMEM45A, TMEM62, TMEM65, TMSB10, TMSB15A, TNFAIP8, TNFRSF10B, TNFRSF1A, TNFRSF21, TNFSF10, TNRC6B, TOMM34, TOP1, TOP2A, TOPORS, TP53, TP73, TPCN1, TRAF5, TRAPPC2, TREX1, TRIB1, TRIB2, TRIM28, TRIM32, TRNAU1AP, TROAP, TRPC1, TSC22D3, TSN, TSPYL2, TTC7B, TUBB4B, TUBG2, TUBGCP4, TUG1, TVP23B, TWF1, TXNIP, TYW1, U2AF1, UBA2, UBAP2, UBB, UBD, UBE2C, UBE2I, UBE2V1, UCK2, UFM1, ULK2, UQCR11, USP12, UTP11, VAMP3, VDR, VEGFB, VIM, VLDLR, VPS11, VPS26A, WAC, WDR33, WEE1, WSB1, WWC1, XK, YAF2, YIPF2, YWHAE, ZCCHC9, ZFP36, ZFYVE16, ZNF205, ZNF217, ZNF24, ZNF3, ZNF346, ZNF44, ZNF454, ZNF546, ZNF703, ZNF875, ZPR1, ZYX
